Paper: PMC13619184
Gene lists read by software from the paper's tables and supplementary files (Rummagene). Names were converted to human gene symbols, whatever the organism studied; row order is not kept.

Column: medi-105-e50749-s003.xlsx-Supplementary_Table_3-symbol
Genes (70): ADA, ARTN, AXIN1, CCL11, CCL13, CCL19, CCL2, CCL20, CCL23, CCL25, CCL28, CCL4, CCL7, CCL8, CD244, CD274, CD40, CD5, CD6, CDCP1, CSF1, CST5, CX3CL1, CXCL1, CXCL10, CXCL11, CXCL5, CXCL6, CXCL9, DNER, FGF19, HGF, IFNG, IL10, IL10RB, IL12B, IL13, IL17A, IL17C, IL18, IL2, IL20RA, IL22RA1, IL2RB, IL4, IL5, IL6, IL7, KITLG, LIF, LIFR, LTA, MMP10, NGF, NRTN, NTF3, OSM, S100A12, SIRT2, SLAMF1, SULT1A1, TGFA, TNF, TNFRSF11B, TNFRSF9, TNFSF10, TNFSF11, TNFSF12, TNFSF14, TSLP
